Gene lists read by software from the paper's tables and supplementary files (Rummagene). Names were converted to human gene symbols, whatever the organism studied; row order is not kept.

Genes (1569): FCHO2, BET1, RAD23B, USP15, MGA, STIM2, SLC12A2, ADD2, RAB7A, CCNH, VPS13D, TAF2, TERF2IP, TLE1, TTC33, CHAF1B, ZBTB3, TRIM28, AKAP1, CDC26, MPZL1, SRSF3, TSC22D4, WWOX, SSRP1, RELL1, WDR75, FLNA, PRRC2C, GTF3C1, CARMIL1, GTF3C4, FXR1, SERINC1, ULK1, PPA2, EPHA2, LATS1, HDAC4, RAPH1, BRD9, CDCA3, CDCA8, RFFL, GOPC, PAXBP1, ATN1, VDAC1, WNK1, ZNF106, KDM2A, SLC26A2, PWP1, NRBP1, CTNNB1, KLC4, WDCP, ARK2N, SIPA1L1, ZNF358, KPNA3, ZEB2, SLC20A2, PNISR, BMS1, GTPBP4, ITSN2, EIF4ENIF1, MAPT, EIF3J, RRP15, GPATCH1, GORASP2, CLUH, ARID1A, TMEM209, SMIM13, IRF2BP2, MYEF2, EIF2S2, EME1, PSMD1, PLEKHG2, RPS3, MAPK8IP3, QSER1, MCM3AP, IVNS1ABP, CYBRD1, HNRNPUL2, OSBPL9, STT3B, RAB12, SBNO1, RBM7, LENG8, EVI5, RANBP10, CDK1, RPTOR, SERBP1, RPS17, ARHGAP17, USP6NL, UNC93B1, RBM5, AKAP11, LRRFIP2, BCLAF1, IGF2R, MAX, TCF3, APC, ADSL, MYBBP1A, LYSMD1, REEP3, CCAR1, AMFR, ANK3, PRKAR1A, SAP30L, DPF2, THOC2, TAOK1, SF3A3, FAT4, BOD1L1, SLC39A3, TFIP11, NOC2L, SH3PXD2A, TLK2, OSBPL8, MDC1, FRA10AC1, ESCO2, PUM2, YWHAQ, DNAJC5, RHBDF2, BAG6, HELB, CCNYL1, PDAP1, SLC38A1, MTA1, CDC37, NUP88, ZC3H14, DBN1, FAM234B, USP39, SMARCAD1, AXIN1, DEK, PTOV1, PPFIA1, AEBP2, ERBIN, FBXL20, ARHGAP32, NAF1, AKAP13, FXR2, NELFA, BCL7C, MARF1, MTA2, HNRNPA3, SLTM, SLC4A2, DST, USO1, MLF2, ZMYM3, CLNS1A, RTN3, FAM177A1, RCOR1, NUP210, PRKAB1, CNNM3, PNMA8A, MIER2, LRP4, INF2, AIFM1, DHX34, SAP130, TMSB4X, SMN1, THUMPD1, NUP58, MARCKSL1, EIF4H, TRA2A, RRP12, FNBP4, SSH1, ADAM17, LARP4B, NHSL3, EAPP, BMI1, AAAS, RABGAP1L, NOL9, ZNF609, DPYSL3, QSOX2, DUT, ANKLE2, SUPT16H, NSUN2, MAP3K2, PPP6R1, TPMT, XPO6, PYCR2, MXRA7, UTP18, PPP1R10, RER1, ATAT1, NFIB, SF3B1, USP9X, MAP2K2, AAGAB, NOP56, PPP1R3D, SNX15, CTR9, PDCD4, POLE3, MYPN, SF3B2, CHD8, ABL2, AGGF1, KIAA1143, SLC35H1, MYH9, MGME1, PRPF31, H1-5, KLC1, COG1, TMX4, MIOS, AATF, YAP1, DHX16, TPD52L1, PELP1, RSRC1, CCDC6, PPP2R5D, CMTR1, TRAPPC10, RAF1, SKP1, POGZ, BICRA, MRGBP, SLC7A5, SRSF1, CTPS1, MAP7D1, RALY, CAMSAP2, SLC39A10, CLDN11, STAT1, DIDO1, EEF1B2, TBC1D23, CENPA, PCF11, SRPK1, MED12, SIN3A, SYMPK, AGFG1, RIC8A, LIG3, HNRNPLL, MCM2, DYNC1LI2, WRAP53, GNL1, TP53BP2, ANKRD13D, IFNAR1, KLC2, ESF1, KDM1A, PCDH18, CERS4, MYO1C, CCDC9, NHSL1, CDC42EP4, ADGRL2, TRIM24, NPM1, TICRR, SON, R3HDM2, DDX3X, CHD9, SEC22B, DDX55, DNM1L, MAP4, FIP1L1, SNTB1, NIFK, LRCH3, GTF2F1, TCOF1, HABP4, RBM26, RC3H1, RING1, KRI1, CIZ1, MAP4K4, NUP188, CHD3, SH3GL1, PPIP5K2, SLU7, TXNRD3, CNOT2, CIT, HSPD1, NSFL1C, NOL4L, USP7, TACC1, POU2F1, GCFC2, PPP1R12A, PDS5B, MED24, TRAPPC12, CCDC43, BLTP3A, WDR26, RFX7, GATAD2B, BCLAF3, TSLIG2, UBAP2L, CUL4A, BIRC6, TAF10, HTATSF1, PPP4R2, PIK3C2A, RAB6A, RNF214, WRN, CTPS2, NDRG2, SLC4A1AP, PSMF1, MYSM1, BABAM1, NUDC, PKN2, PRR12, LNPEP, KTN1, WDR4, PHC3, TMPO, POP1, WASF2, MED19, PPP6R3, HDGF, SEC61B, THAP12, ARFGAP1, SAMD4B, CSTF2, RANBP2, HSPH1, YBX1, BET1L, POLR2A, ZBTB21, ATXN2L, HACD3, C2CD5, SRRM2, GPATCH8, MPRIP, BRF1, RAD21, OXSR1, GJA1, LAT2, ZNF639, CHD4, PSMA7, U2AF2, CHTF18, FERMT2, PRMT3, PGRMC2, GYS1, TERF2, CCAR2, RPLP2, CHAF1A, SORBS3, DSTN, PCBP2, ZNF281, RNASEH1, SLX4, RBMX, PTMA, BICRAL, RBL2, SKIC2, NGDN, CLASP2, TNS3, ZNF592, CCDC86, AFF4, LPIN2, WBP11, PSIP1, TASOR2, LRBA, RRBP1, EHBP1, FTSJ3, EIF4EBP1, CEP170B, NSRP1, ASPSCR1, CALU, PFKFB2, PATL1, PRDM2, TGS1, MPLKIP, FKBP15, CAAP1, RB1, NUCKS1, WASHC2C, NCAPG, PRKRA, SENP3, TSPYL2, MCM3, ANKRD12, NEMF, VCL, LIN37, TMX2, FAM53C, NXF1, RBM15B, ARHGAP4, ATG9A, CHLSN, WIPF2, CCM2, VPS26B, EPB41, LSR, RALGAPA1, BRD2, MPHOSPH8, FGD1, PTDSS2, TACC2, UBR4, HMG20A, DDX51, PRPSAP2, RRP9, KMT2D, EIF4B, SLC7A11, EPS15, SCML2, ANKRD11, TBC1D9B, SRSF9, RSL1D1, PPHLN1, SART1, NIPBL, DAP, PBX2, MKI67, ZMYND8, HNRNPA1, SRC, TJP1, LASP1, AVEN, TPX2, H1-10, RAPGEF6, JUNB, PGK1, BCKDHA, CANX, CLIP1, PGRMC1, TMEM51, GPN1, ERCC6, EFCC1, GPHN, UBE2Z, PTS, MDN1, MTFR1L, NEDD4L, EAF1, HP1BP3, PFKFB3, TLN1, HDLBP, RAB11FIP5, PCYT1A, ACIN1, MFAP1, LRRFIP1, GPATCH2, ZC3H4, DDX41, LSG1, CAD, NKTR, CPD, ADNP, CTNNA1, DCUN1D5, TLE3, MTMR2, YLPM1, EI24, ZC3HC1, DKC1, NUP50, PRRX1, HSP90B1, PAXX, PANK2, SKP2, CHL1, RNF213, XRCC1, RPS6, ZFYVE19, MFF, SNX1, PHAX, MARCKS, NFATC2IP, MCRIP2, ISY1, MED9, SACK1H, PRKAR1B, WEE1, UIMC1, LSM14A, CDK13, TAF6, TRA2B, SMARCC2, PPP1R18, NFRKB, MATR3, PURB, HJURP, MPP2, AHCTF1, GRIPAP1, NUP35, HUWE1, STRN, LMNA, RPRD1B, ZMYM4, ABCC5, RPS6KC1, ZC3H18, TRPS1, DOCK7, GDI2, CCNB2, CDC42BPB, CFL2, PIEZO1, ZC3H13, TECPR2, PKP4, NEDD1, SETD1A, ANKRD17, RETREG3, SMARCA5, SIRT1, WDR33, EIF3B, SUCO, CDC23, PRKD2, CAVIN2, L3MBTL2, FAM219A, CEP43, KIF2C, NOM1, NUP98, WDR20, NONO, RPAP3, EDC3, RANBP3, HDAC2, SRPK2, LAS1L, CAVIN1, DCAF6, YTHDF2, CDK7, ZRANB2, PA2G4, HCFC1, TPI1, RRAGC, C19orf47, VIRMA, SUPT5H, NCAPD2, UTP14A, SUB1, HDAC1, SENP7, PHF6, PHF21A, IRF2BPL, PATJ, STUB1, ACAP2, GOLGB1, BRD8, PRCC, CHCHD3, PBXIP1, HIRIP3, PLEC, ZC3H11A, UPF1, MAPK14, ZNF316, GIT2, HSPA4, TFDP1, SCAMP3, STX4, PHACTR4, RALBP1, ARID3B, MAP1A, FAM174C, MPHOSPH6, GDAP1, EPN2, MTX3, ADGRG6, ZMYM2, RIF1, UBE2J1, DNAJC2, DGCR8, NR2C2, KIF23, CHMP3, ARHGEF26, NOLC1, CWF19L2, ENTR1, AHNAK, XRN2, CLPX, PTPN2, NDRG3, BBX, LRWD1, ARFGAP2, SART3, PEA15, CEP68, CDCA7L, RBM6, XPO4, MCRIP1, SKA3, CAMSAP3, PAFAH1B2, REPIN1, YTHDC1, SF3A1, MYH10, MLLT1, TACC3, LIMA1, RETREG2, XPC, CERS6, JPH1, HSPB1, SFT2D1, PRP4K, SGPP1, SAP30BP, PARN, RBSN, EML4, PRPF40B, MOV10, NRDC, PACS1, SSB, BLOC1S3, OSBP, REPS1, ITPR3, SMARCA1, CRTC1, MAGEA4, API5, UPF3B, OGA, AKT1S1, UTP20, PHF2, PRPF38B, PRPF3, SUGP1, SRSF2, HNRNPD, SSBP3, PSMA3, DOT1L, WWTR1, MINDY2, CNNM4, DDHD1, BAP1, CPSF2, HSF1, SALL2, DCP1B, TOE1, SIK3, RBM33, C1orf52, MAP3K7, JPT1, MRTFA, TMOD3, HMGCS1, SCAF1, SSH2, SET, PPAN, ERRFI1, ASAP2, LEMD2, MAVS, SLAIN2, SLC16A1, H1-3, PBRM1, CAMSAP1, SUPT6H, DTD1, SPTAN1, GAPVD1, ADD3, SMC3, ZNF830, ABRAXAS2, RPL23A, LMO7, CUX1, XRCC6, PIAS3, BRPF1, STMN1, SH3BP5L, CAPZA1, NFIC, MAP1S, NHERF1, MACIR, SDAD1, TWF1, USP34, EXOSC9, SAMD1, NUP160, FNBP1L, GIGYF2, DCP1A, DNMT1, SND1, SURF6, HEXIM2, RSRC2, WDR11, RABL6, RBM12B, MAPKAP1, NUFIP2, TIMCC, MARK2, AFDN, RAB11FIP1, RBBP5, JMJD1C, RNF2, FKBP5, ARRB1, PRKDC, NUP93, BYSL, MEPCE, PYGO2, SDK2, ARFGEF1, TRPV2, LEMD3, ISL2, ARHGAP5, KDM2B, RPS6KB2, CCNL1, C1orf35, DENR, PAGR1, NUP214, CLN3, RALGAPB, LUZP1, KRR1, RTN4, EEF2K, EDC4, WIPI2, UBXN7, PCM1, BCR, NMD3, DARS1, TMEM201, ARHGAP35, TK1, EHMT2, PTMS, RAVER1, EHBP1L1, PCBP1, HDGFL2, MTRES1, RBM20, SP100, LMNB2, ATRX, CAV2, RBM25, PNKP, OTUD5, APEH, DDX24, BUB1, SNRNP27, PPP1R35, GAK, ANKS1A, VPS51, XRCC4, SAC3D1, MORC2, CLASRP, KIAA0930, PRPF40A, KDM1B, PTPN1, SMG9, SOX2, PODXL2, ARHGEF11, ARHGEF7, AMPD2, MYO18A, YWHAZ, KNOP1, MAP1B, ASH2L, FUNDC2, EFR3A, RPRD2, KHDC4, WAC, NRCAM, VIPAS39, MSH6, FAM169A, DCP2, ZYX, CNOT12, EPRS1, EEF2, PI4KB, ZNF768, TNRC18, TMEM230, HNRNPUL1, SYNRG, RNF220, SRSF6, IBTK, ABI1, PRKCA, RECQL5, MCM4, PCDH7, AAK1, RNF20, CLSPN, TRIP10, PCNP, ARGLU1, CTTN, FARP1, DYNC1LI1, JUN, MAPK1IP1L, ACACA, TRMT1, CDC20, PRDM10, DVL3, DDX54, MAF1, FYTTD1, ITSN1, GMPS, CPSF1, RBL1, SCFD1, FOXK2, PRKAR2B, SRGAP2, KHDRBS1, VGLL4, ARID4B, BRD4, RBM17, SPTBN1, DDX10, CLK3, EPS15L1, ACSS2, DNAJC17, U2SURP, SZRD1, DAXX, VCPIP1, CFL1, SCRIB, MMACHC, GINS4, PRKAB2, RCOR3, HNRNPL, ADAM9, ATF7IP, ZDHHC20, HNRNPU, CLK2, LAMTOR1, RERE, TOP2A, PABIR1, YY1, TALDO1, NPM3, PLEKHA5, SNRNP200, PPP1R7, PDE4D, MSL3, PITPNC1, USP14, PALM3, ISCU, LSM11, FAM193A, NUCLEOLIN, NOP14, ZC3HAV1, LARP7, KMT2A, STRN3, RIOK1, SAP30, FOXK1, ZNF638, SEC31A, NMT2, PPP4R3A, BAG3, SYAP1, RBM15, CGN, IWS1, STK26, IRF2BP1, RBM34, GOLGA4, DDX42, ZDHHC5, FOXO3, DENND4C, EPB41L1, CD44, ZFR, DNAJC1, NES, ARAF, MARK3, UBR5, HEXIM1, LIG1, GIT1, BACC1, POLD3, MCMBP, IRS1, TOR1AIP1, VIM, EBAG9, PDLIM4, PAK1, VPS50, CIC, BRD3, TOMM22, FAM117B, THOC5, DCAF8, MINK1, PSMD9, SNIP1, ABLIM1, PML, ATG2B, WDHD1, CASC3, ZNF608, CD2BP2, ZCRB1, SRSF10, MAPK3, ABI2, BRCA1, KAT8, FHOD1, TOPORS, CHD7, SORBS2, PHF8, TOP2B, PHLDB1, EIF3G, TRAFD1, ACBD5, CLINT1, CCDC88A, SETX, BRAF, DOP1B, TMX1, DDX46, YWHAE, RTF1, VDAC2, TASOR, ATP2B1, ARHGAP1, STK10, RBBP6, USP40, HNRNPK, TRIM33, PAK4, UFD1, SLC4A7, NIBAN2, TOM1L1, SUMO1, LARP1, SNX25, CCDC82, ILF3, RTTN, NMT1, TP53BP1, NCAPH2, RCOR2, ZC3H8, HMOX1, KMT2B, HERC2, PDIA6, SRSF11, OSBPL3, USP48, RBM14, AKT1, FAM53B, USP10, MTDH, CEBPZ, BCOR, SMG1, CHMP2B, RALGAPA2, TBC1D10B, HNRNPAB, RANBP1, CDS2, ABCF1, DHCR7, CAP1, G3BP1, SNX27, PRRC2A, MCRS1, FNDC3B, PHKA2, STK4, FLII, PUM1, EP400, BCKDK, RPS6KA1, TIMM8A, CWC22, SIPA1, DDX20, RFC1, PSEN1, CDK12, NAP1L1, CDYL, C9orf78, WDR44, VAPB, EIF4A3, MTCL1, KAT6A, ILKAP, SNRNP70, ZFC3H1, ANAPC1, ZNHIT3, PRKACA, ZNF687, HMGXB4, PABIR2, INTS10, HNRNPDL, MON1B, SPP1, WTAP, ROCK1, MYO5A, PEAK1, SMARCC1, PDGFRA, RPL12, ARHGEF2, VAMP4, KIDINS220, EEF1D, ZNF655, SRRM1, SCAF4, OGFR, OTUD4, DSN1, HNRNPC, ATP2A2, TCEA1, WDR77, TBC1D5, MAP2, POLDIP2, EIF2A, NCOR2, SRSF5, SUPT20H, SNW1, CBX5, AHNAK2, TBX3, TMEM87A, EIF4G1, TMCC1, PIAS1, TAF7, USP24, PNN, MTCL2, ATG16L1, SAFB, ROCK2, PROSER2, PPFIBP1, PALM, ZFP91, EFTUD2, TOMM70, CTDP1, BAIAP2L1, MACF1, PEX14, CHERP, SEC16A, RRM2, SETDB1, MYO9B, UNG, OCIAD1, ANKHD1, FBXO4, PIAS2, IGF2BP2, SOWAHC, SARNP, CEP170, CASZ1, CRK, STIM1, PTPRA, NIBAN1, DIS3L2, DDX47, MIA3, NAA10, NAB1, MIEF1, SUDS3, SMARCD2, GPBP1, MAPK1, TGOLN2, CERS2, PTGES3, SH3KBP1, C2CD4C, MIER3, RBM19, NACA, TMEM131, DLG1, CEP131, DDB2, MAP3K20, CDC5L, POLR1F, NF1, TBC1D22A, GPALPP1, KPNA2, BCL2L12, PIP4P2, YEATS2, EPHA3, PSMD2, IGF2BP1, EIF3A, TPR, EIF5B, RPS3A, RPS2, DIP2B, REEP4, EPB41L3, SNTB2, BCL9L, H1-2, PDS5A, RBM8A, RRP1B, TCEAL3, YBX3, WDR62, SCAF11, HAUS6, EPB41L2, SURF2, PPIL4, CHAMP1, PABPN1, ARHGEF16, HLTF, MAGED2, HS1BP3, PPP1R14A, PHRF1, PAICS, PKP2, ZBTB7A, SDE2, TPD52L2, LRRC47, PGAM1, NASP, ARL6IP4, MED1, EIF4G3, RBM39, PACSIN3, TMEM94, EIF1AD, ITPRID2, EFHD2, NCKAP5L, BSG, RMDN3, KIF3A, EPHA7, LMNB1, ATF2, NOP2, SQSTM1, TOX4, MTF1, CCNY, DVL2, TFAP4, MICALL1, CLASP1, MAD1L1, CIRSR, STK3, ETV6, GOLGA5, ALS2, KCTD3, ASMTL, CRTC2, TP53I11, KSR1, GTF3C3, HMGN1, HNRNPH1, ZNF280C, TAF12, MPHOSPH10, ARHGEF18, EIF3H, PHF3, HNRNPA2B1, PRRC2B, HSD17B4, C17orf75, NELFE, CAV1, DPM1, UBL7, WAPL, RPS6KA3, GBF1, YJU2, ZNF579, KGD4, POLR1G, RIOK2, RBM12, HDGFL3, PARD6G, ERF, DNAJC21, SNAPIN, ADAM22, SETD2, SRRT, USP20, ZNF652, KIF4A, NUP155, ABCC4, POM121C, SMC4, SFSWAP, AKAP12, COPA, ARHGAP12, BNIP3L, IARS1, BAZ1A, GTF2I, INTS1, TXLNA, ARID4A, ZNF318, ATF7, SEC62, ASAP1, INPP5F, ACLY, MRE11, KDM3B, NUP153, HSP90AA1, BNIP2, LRCH4, COPB2, KHSRP, ARAP1, CCNK, ATXN2, LRRC41, TERF1, CAPZA2, CTNND1, HARS2, IKBKB, SLC35B2, ANAPC4, NUMA1, PARD3, WRNIP1, PPIG, SHC1, ALKBH5, IPO5, WDR70, STX6, ZNF784, ADD1, TFDP2, FUNDC1, DENND1A, GATAD2A, TADA3, KAT7, EGFR, TFPT, EP300, LEO1, CPSF7, PAK2, EMSY, BCL2L13, ADAR, GSE1, NCAPD3, BUD13, PRPF38A, RNF185, TRIP12, C2CD2L, SGTA, CARHSP1, FANCD2, NBN, YTHDC2, STAU1, STRIP1, SPIRE1, RLF, RBM10, CDV3, DDX21, USP47, SMG7, COG4, RAD18, ILRUN, ASCC2, EIPR1, PRKAR2A, GAPDH, RBM23, SPINDOC, DFFA, PDHA1, ANK2, C9orf40, TJP2, PTPN12, SF1, SMARCE1, RPL34, AP3B1, FMNL2, JUND, MTBP, TMF1, EIF5, RCC1, MIDEAS, F11R, KIF1A, SLC9A1, ERCC5, NAP1L4, SLC1A5, RUBCN, GPS1, PGM3, PI4K2A, NUP107, ATAD1, NECTIN1, CRTC3, ABRAXAS1, RNF113A, PXN, WIZ, THRAP3, DBNL, OSBPL11, ZNF217, NELFB, SYNJ2, MEF2D, NCOR1, NBAS, RAD9A, TJAP1, DYNC1H1, KMT2C, EMD, LIN54, USP8, MECOM, DAPK1, SRP72, TOPBP1, BAZ1B, ARID3A, ALDOA, ESYT2, NKAP
Column: 41698_2022_296_MOESM3_ESM.xlsx-9-Gene_names
Caption: We were able to quantify 10,47**2**  Supplementary_table_2

Genes (1541): ADD1, MGA, CTNNBL1, ANAPC1, USP28, RAB12, RPL23A, ZC3HAV1, MDC1, DNAJC1, TRA2A, PRKAR2B, KGD4, ARGLU1, RLIM, EIF5B, RPS3, SENP3, NOL9, WDR75, KDM2B, SRSF6, PARN, MPLKIP, EML3, POLD3, EAPP, POM121C, U2AF2, WWOX, EFHD2, SPINDOC, VDAC2, FOXK1, LRRFIP2, RALGAPA2, MTFR1L, ZBTB7A, SGTA, MAP4, NFIB, POLR1F, STK26, POGZ, SYNJ1, MMACHC, SET, PABIR2, ZNF740, KMT2A, CCDC82, SALL2, NACA, RRP12, GBF1, DMXL1, DPM1, GZF1, USP34, ZC3H14, POLE3, PATL1, TPD52L2, YY1, MIEF1, PARD3, TALDO1, MED1, OGFR, PHF2, MAP7D1, CLNS1A, GDAP1, RBM7, INPP5F, FLNA, WDR4, TBC1D5, RPS6KC1, KMT2B, REPIN1, MIER1, MACF1, ABRAXAS2, MED19, ARHGEF26, STT3B, NUP155, DENND1A, EIF4H, MARK3, TFDP2, EHBP1, TMEM230, PANK2, BABAM1, POU2F1, WDR26, CAV2, DIS3L2, MAPK8IP3, ILF2, TIAM1, CHD8, ZNF446, PGRMC2, LEO1, STUB1, CEP43, ARHGEF16, ARHGAP4, AKAP13, MON1B, PRP4K, H1-5, NUP98, RBM5, ZBTB3, IBTK, SERBP1, NUCKS1, NPM1, WRAP53, PRRC2C, YAF2, PEAK1, XPC, ZNF281, CCDC9, NDRG3, ENO1, GIGYF2, ATF7IP, NBAS, SYAP1, EIF4G1, ZC3H4, MAGEA4, MYH9, EPHA3, ATXN2, NES, RBM12B, MICAL1, PSME3, PTPRA, ARHGEF11, RNASEH1, SMG1, ERBIN, NFIC, SLC4A1AP, EP300, BRD3, CTNNA1, TRIM28, PABIR1, PIEZO1, SPTBN1, EI24, ZNF652, CDK13, DHX34, MPHOSPH6, WASHC2C, SACK1H, ZNF280C, TERF1, TBC1D22A, CCNL1, C9orf78, DDX10, VIM, THRAP3, MLLT10, MIER2, TMX2, SORBS3, TMSB4X, MCM6, CTPS1, ARID4B, ALKBH5, POP1, PCBP1, NUP50, LMO7, RCOR3, RPAP3, GPALPP1, ZNF638, KHDRBS1, SLC1A5, ABI2, BRF2, ARAF, PPFIA1, MPHOSPH8, UPF1, SCFD1, TOX4, WBP11, RTKN, PRMT3, DHCR7, TPR, MRGBP, FLII, SUDS3, RFX7, ANKHD1, EHMT2, ARHGEF18, CHMP3, TPD52L1, RNF185, EBAG9, WDR44, SUGP1, UBR5, LIN54, PPP4R3A, PTPN2, MIER3, VAMP4, ARFGAP1, MORC2, RBM23, GOPC, TP53I11, PBRM1, ZMYND8, POLR2A, GPATCH8, SRRT, RAB8A, WIPI2, SNRNP70, LRCH3, PPFIBP1, RERE, SPEN, ESYT2, FAM234B, AHNAK, EIF2S2, SMARCA5, YWHAQ, WIZ, PPA2, TRAF2, ASCC2, VGLL4, NECTIN1, SAP130, PAK2, GPHN, ROCK1, ADD2, TACC2, SF3A3, MYO5A, RAB11FIP1, RPRD2, IRF2BP2, NRBF2, LATS1, EPRS1, LRWD1, ACIN1, NCAPH2, SSH2, CNNM3, FNDC3B, PUM2, DIDO1, TCEA1, GPN1, RBM14, FGD1, CAP1, CEP112, SNRNP200, NIFK, AEBP2, MIOS, EDC4, RSRC2, DDX42, AIFM1, MEPCE, PNPLA2, AGGF1, FAM171B, EPB41L2, CIC, PDIA6, TCOF1, H1-10, DOT1L, DKC1, USO1, TCEAL3, YBX3, TOR1AIP1, STRIP1, BNIP3L, PRRC2A, DPF2, LARP7, SLC16A1, STK3, LEMD2, AMPD2, CDC37, CCAR2, UBL7, RPTOR, MYO1C, LAT2, MCRIP1, WDR70, G3BP1, NUDC, OGA, ATRX, IVNS1ABP, PRPF38B, CRTC3, CPD, FKBP3, CHD2, MACIR, EME1, HSPA4, OTUD4, PRPSAP2, AKT1S1, TGOLN2, NEDD1, EIF3J, DCUN1D5, DDX20, EPS15L1, RANGAP1, USP24, RCOR1, SYNRG, MAP4K4, RIOK1, UBE2J1, FNBP1L, SF3A1, MCM4, WDR20, SLC38A1, AAK1, OTUD5, PNISR, TNS3, GCFC2, CD44, EIF3H, TACC1, SDE2, EPHA2, BYSL, ACLY, DCAF6, YTHDF2, SRSF9, TP53BP1, SRSF3, TASOR2, ZFC3H1, C2CD2L, PAGR1, TGIF2, SNX15, CCNK, EIF3B, SRSF1, PRKRA, SLC12A2, MEF2D, NEDD4L, NGFR, PHF6, ATP2A2, MLF2, ALDOA, BAG3, GIT1, CIZ1, PCF11, VPS26B, EP400, NOP56, CAV1, DCP1B, RPLP2, PGAM1, MTDH, PSMD9, DSN1, CERS4, ARID1A, CPSF2, PRKACA, PSMA3, MYEF2, CHAMP1, UBE2Z, RBM25, BET1, HNRNPH1, ZYX, CHERP, AKAP8, NHERF1, ATAT1, RPL30, CEBPZ, YWHAZ, PIAS3, SNTB2, ATF7, ANLN, FAM177A1, AFF4, PTPN12, PHAX, ADAM22, GTF2I, BRD4, BACC1, PHKA2, LEMD3, SF3B1, VCL, MAPK1IP1L, EPB41L1, MAVS, RANBP2, NUP58, CHAF1B, PRKAR2A, NOLC1, NBN, PRKAR1B, EVI5, NIBAN2, SLC39A10, EXOSC9, RBL1, PTPRE, SOWAHC, REPS1, CDK12, TFIP11, RALBP1, SMC4, SETD2, HSPB1, PTDSS2, ZNF358, MTA1, OFD1, SETDB1, STK10, SLC20A2, WDR11, RBMX2, SEC16A, ENSA, ZNF219, YRDC, NCAPD3, ISY1, XRN2, KPNA2, NELFE, NUCLEOLIN, UTP20, HNRNPK, KMT2C, KLC1, AKAP17A, NXF1, TAF12, DNMT1, ZNF579, TMEM87B, ASMTL, IGF2BP1, NELFB, IPO5, DOP1B, TAF7, SKIC2, ADNP, CNOT2, TLK2, TSLIG2, BRD9, ADSL, TIPIN, ZDHHC20, SART3, SSX2IP, KIF3A, RALY, NOP14, RBM33, SUPT20H, BSG, LAMTOR1, RPRD1B, SIRT1, FXR2, YAP1, SF3B2, EAF1, KANSL1, SRSF2, SAMD4B, OXSR1, BCL9L, ERCC6L, SNRNP27, ITPR3, HSP90AA1, DAXX, EPS15, H1-2, PPP6R3, FYTTD1, DLG1, PPIL4, HMOX1, RRBP1, ARHGAP5, SPP1, MAP3K2, SIN3A, MTF1, YBX1, MPZL1, BLTP3A, LIN37, SURF2, PCDH18, KIF23, TLE3, SMG7, ETV6, CPSF1, NGDN, MAPKAP1, UBR4, FXR1, SYF2, NAP1L1, RALGAPA1, PACSIN3, TMX4, PRPF3, SMIM13, TPI1, PPP1R10, ARHGEF2, WRN, CLDN12, L3MBTL2, BRD8, GSE1, VPS13D, DST, FAM193A, SUPT5H, CAAP1, KMT2D, VPS51, PSIP1, AFDN, KIF1A, EIF4EBP1, UNC93B1, HEXIM1, PPP2R5D, ABCF1, ACSS2, BCR, PGM3, CIT, NF1, HUWE1, HEXIM2, CEP68, SBNO1, PLEKHA5, SRSF10, CD2BP2, GJA1, CNOT12, RSL1D1, ERCC6, ARHGAP12, PRDM2, TRIM33, KAT6A, PAICS, SCAF8, CDCA3, EPB41, PDHA1, PAXX, CERS2, PDS5B, CCDC43, OCIAD1, JUND, RAPH1, TOMM22, YLPM1, YTHDC2, CDC42EP4, WAPL, EIF4G3, FMNL2, PHLDB1, ARHGAP32, SRSF7, DTNBP1, RELCH, BRPF1, HNRNPLL, ZNF639, IQCE, IRS1, FBXO4, PI4KB, ANKRD13D, ARAP1, EIF3G, ZNF316, PHF3, COPB2, U2SURP, MAML1, BRAF, CALU, HNRNPUL1, FAM117B, SUZ12, USP10, UPF3B, ERRFI1, APC, TXNRD3, BCLAF1, PPAN, SEC22B, ZFP91, KSR1, KIAA1143, SFSWAP, SNTB1, NFATC2IP, PDE4A, AKAP11, CCDC6, VPS50, MDN1, RAD50, STX4, PRKAB2, EEF1B2, SCAF4, NSFL1C, ABCC4, CHLSN, QSER1, SP100, FAM53B, PPP1R12A, SRFBP1, DYNC1LI1, THOC5, KIDINS220, CENPF, TPMT, BMS1, AAAS, GINS4, HDGFL2, RIC8A, PRR12, SIK3, MCM2, ATG16L1, KATNA1, STMN1, HP1BP3, SPIRE1, GAPVD1, CCM2, F11R, SLC7A11, OSBPL9, NKAP, TMCC1, LRBA, SLC39A6, RBBP6, RBM26, MAPK1, STRN3, LIG1, BAIAP2, RHBDF2, RANBP10, ATN1, GYS1, PIP4P2, FKBP15, TRPS1, WNK1, NCKAP5L, EEF2K, XRCC6, GAPDH, HDAC4, ZBTB40, NELFA, DYNC1LI2, PDE4D, WEE1, PTMS, HNRNPUL2, RNF113A, FOXO3, ARHGAP35, SLC9A1, CDYL, SNAPIN, TMEM201, PLEKHG2, RAD9A, DSTN, ATG2B, EFTUD2, EML4, TJP1, AGFG1, PRDM10, ILKAP, CDCA7L, LNPEP, MPHOSPH10, JUNB, RTTN, BUB1, DDX54, MARCKSL1, DYNC1H1, DDB2, BIRC6, CLIP1, FKBP5, RNF20, HSPH1, SMARCC2, RETREG3, RIOK2, VDAC1, XRCC1, STIM2, WDCP, HNRNPDL, RNF213, PGRMC1, SEC61B, LUZP1, PPP1R7, PXN, TOPORS, LYSMD1, AHNAK2, SNX1, ATAD1, COASY, PYCR2, TSC22D4, CAVIN1, CGN, DBNL, ZNF784, GDI2, ANKRD17, PATJ, ARID3A, WAC, FBXL20, AVEN, RBM6, BRF1, DHX16, HSF1, MINK1, XRCC4, HIRIP3, SH3KBP1, BET1L, CARMIL1, DAP, CYBRD1, TMPO, SMARCAD1, CUL4A, PAXBP1, NRBP1, CCAR1, MTCL2, ASAP1, MED24, LSM11, SRPK2, RB1, NUP153, EIF2A, SDAD1, CHCHD3, HJURP, PPHLN1, SMN1, CWF19L2, SKP2, THAP12, DCP1A, GTF3C4, HNRNPAB, EEF2, BCOR, PYGO2, YEATS2, PDLIM4, CHMP2B, PSMF1, XPO4, GOLGA4, EGFR, BCL2L13, TMEM87A, HNRNPA1, LARP4, NSL1, ARHGDIA, CLK2, CTNND1, FCHO2, CLASP2, CENPA, ANKRD11, SLC4A2, SRSF8, ZMYM3, SYNJ2, SF1, TOP2B, DNAJA1, TLE1, KHSRP, ZFYVE19, ZNF655, USP8, INTS1, SLC35H1, SRSF11, INTS10, MARCKS, TBX3, SLC26A2, USP9X, CANX, PI4K2A, HACD3, TTC33, MCM3AP, PURB, GTF3C1, AATF, BCKDHA, DDX46, CPSF7, HERC2, AKAP1, KDM1A, BRD2, SH3BP5L, NMD3, PNN, KRR1, LMNB2, ARID4A, PTMA, ESF1, SRRM1, TOP2A, HSPD1, ZNF830, NUP107, NOP2, BRCA1, RER1, KAT7, CAPZA1, CARHSP1, OSBPL11, ADD3, PPID, CAPZA2, STIM1, REEP3, ZNF687, MOV10, SQSTM1, G3BP2, ADAM17, ZNF592, NCAPD2, MYO18A, FERMT2, SSBP3, LRRFIP1, GOLGA5, RPS6KA3, HLTF, ATXN2L, PA2G4, SMC3, IWS1, MYPN, ARFGEF1, LARP1, PABPN1, IRF2BP1, RIF1, COG4, REEP4, SSB, JPT1, ATP2B1, RMDN3, BOD1L1, PFKFB2, PIAS2, HDAC2, HMG20A, NAA10, CHAF1A, RABL6, PRPF40B, AXIN1, DAPK1, SPTAN1, ARRB1, DDX55, ITPRID2, PRKAB1, NHSL1, CLASRP, AAGAB, FAM117A, HDGF, OPHN1, THUMPD1, CDCA8, MCM3, DDX41, RBL2, CDK1, CNNM4, RPS10, TFPT, FAM53C, C1orf52, RAB3GAP1, SRRM2, SARNP, RRP15, ARL6IP4, GATAD2A, LRCH4, TCF3, STAU1, UNG, HNRNPC, ALS2, RBM15B, CTNNB1, ZC3H11A, ITSN1, GTF3C3, SUCO, ZMYM4, PEX14, SART1, RAB7A, CLK3, FNBP4, MTA2, MCRS1, RBM39, PKP4, TFAP4, PSMD1, TMX1, RAD54L2, RELL1, JADE3, RBM12, LIMCH1, MAP2K2, CRTC2, DBN1, ABLIM1, DGCR8, CCNYL1, SYMPK, ROCK2, ZNF768, BBX, RPS6KA1, NCOR2, CEP131, NRDC, FOXK2, DCTN2, PCNP, ACACA, ZNHIT3, SRC, YTHDC1, SMARCC1, MRTFA, RAD18, FAM174C, SND1, EIF4A3, KNOP1, SAFB, NAB2, HNRNPD, BUD13, EIF4ENIF1, CEP170B, RSRC1, SUB1, BCL2L12, BAZ1B, IARS1, NOC2L, INTS13, RAB6A, SLF2, ZFR, C2CD5, NOTCH2, DPYSL3, TRAFD1, TBC1D9B, RLF, ANKLE2, TMOD3, PML, DOCK7, HNRNPL, WDR24, PPP1R35, SETD1A, BRMS1L, MYO9B, CFL2, EMSY, SLC39A3, SIPA1, CLINT1, LARP4B, MRE11, TNRC18, ARFGAP2, RAPGEF6, RBBP5, EEF1AKMT1, RTF1, ABCC5, TOE1, KIAA0930, ATG4B, ARFIP1, SUPT6H, DUT, ACAP2, TTF1, ZNF106, RETREG2, SH3PXD2A, RBM10, SASH1, CASZ1, CDK11B, RPL34, HNRNPA2B1, KLC2, TRIP12, MIA3, MTRES1, HMGN1, NCOR1, RFC1, EIF1AD, EIF5, USP39, CDK7, BPTF, PPP4R2, NAP1L4, LIG3, RRP9, MYBBP1A, DDX24, SRP72, WTAP, DNM1L, MXRA7, ZMYM2, PDS5A, RBM20, SAP30L, SOX2, BCLAF3, GRIPAP1, DDX21, PHRF1, CAVIN2, SSRP1, NUP160, PKN2, UBXN7, SLTM, PRPF38A, ABRAXAS1, CBARP, MAP1A, IGF2BP2, TFDP1, DENR, UIMC1, EXOC1, THOC1, TMEM94, KAT8, FHOD1, FANCD2, USP6NL, STRN, TP53BP2, RBM34, CLN3, KDM2A, ANAPC4, MAP3K7, NIPBL, PSEN1, SAP30, ZBTB21, PTGES3, NOL8, MYSM1, ARFGEF2, CBX5, CHL1, EPN2, CWC22, TIMM8A, MSL3, LENG8, TLN1, NFRKB, CCDC86, MKI67, KTN1, ATL2, HARS2, CTTN, NCAPG, WDR33, SH3GL1, SRPK1, RHBDD1, USP48, YWHAE, SENP7, ANK2, HS1BP3, LSR, SMG9, GAK, AHCTF1, WWTR1, FAM169A, ZDHHC5, MTX3, FIP1L1, FUNDC1, NUMA1, NEMF, CDC26, PNKP, MIDEAS, ARHGAP17, SGPP1, MARF1, TOM1L1, PDAP1, QSOX2, SCAMP3, TGS1, MTBP, PPIP5K2, MLLT1, GPS1, PSMD2, ZNF608, EPHA7, PCYT1A, OSBPL8, PRCC, DFFA, PRRC2B, CCNB2, DDX3X, SCAF1, EDC3, DEK, PSMA7, MTMR6, EMD, PTOV1, PRRX1, UBAP2L, GTF2F1, SCAF11, SREK1, PWWP2A, SNX25, FAF1, FAM219A, APEH, USP15, PRKAR1A, MCMBP, CDC5L, CDC42BPB, MAP3K20, TRIP10, WIPF2, NAF1, ENTR1, LIMA1, PAK4, ERF, PKD2, LASP1, GPBP1, PHF8, LMNA, BAIAP2L1, AMOT, TRIM24, SIPA1L1, UTP3, BAP1, PHACTR4, USP40, C1orf35, CIRSR, MARK2, CFL1, MAP2, RPS6, KRI1, SKP1, HSP90B1, PROSER2, VIRMA, GLCCI1, HDGFL3, MAPT, NPM3, ATF2, HAUS6, ZNF318, SHC1, UTP18, BLOC1S3, RBM19, SLC4A7, RANBP3, ZRANB2, AP3B1, SEC31A, BCL7C, ABL2, MYH10, TADA3, BNIP2, TERF2, PIAS1, THOC3, TAF10, RALGPS2, SLU7, TICRR, CASC3, CUX1, RBM8A, NDRG2, PAFAH1B2, FTSJ3, LMNB1, CLDN11, ATP1A1, SCRIB, NUP214, HSD17B4, SAC3D1, TASOR, PDCD4, SNX27, ZC3H13, MAP1S, CHD7, INF2, PCDH7, HABP4, GPATCH1, ZCRB1, LRRC47, TPX2, TSPYL2, ZC3H18, HMGXB4, ARHGAP1, CLSPN, PRKD2, USP20, TJAP1, WRNIP1, RPS27, TRAPPC12, DTD1, ISL2, TOPBP1, VIPAS39, PPP6R1, ZC3HC1, NUP210, SUPT16H, ITSN2, RAVER1, DENND4C, PIK3C2A, JMJD1C, AKAP12, RRP1B, CHD3, MAPK14, PAK1, PACS1, ATG9A, ANKS1A, NOL4L, CAD, FUNDC2, ILF3, HTATSF1, RBM17, CAMSAP3, TOMM70, LAS1L, DNLZ, PBXIP1, IRF2BPL, SZRD1, RCC1, NHSL3, CTR9, SAP30BP, KHDC4, GNL1, ADGRL2, UTP14A, TAF2, HDAC1, PRKCA, RBMX, TBC1D10B, NASP, CAMSAP1, CLPX, SKA3, CDV3, GTSE1, GAS2L1, RRM2, SON, SETX, SMARCD2, PCM1, SRSF5, DDX47, RRAGC, ASPSCR1, MED12, MPRIP, PUM1, CHD9, RTN4, HMGCS1, FRA10AC1, SCML2, CDC23, PALM, FARP1, DNAJC5, CTPS2, RPS2, MFAP1, ZNF609, CCNY, BAG6, SMARCE1, PRPF40A, CMTR1, SLAIN2, NUP188, WDR77, PELP1, MAP1B, EIF4B, DVL3, ISCU, LSM14A, CEP170, VAPB, TMEM131, ADAM9, ATP13A3, PHC3, CAMSAP2, TMF1, SNIP1, ASH2L, NSRP1, NUFIP2, SDK2, VCPIP1, HELB, PRR36, FAT4, TRA2B, SNW1, RANBP1, PDGFRA, MATR3, PGK1, NSUN2, TRAPPC10, KPNA3, NRCAM, HDLBP, PEA15, PLEC, ARK2N, RBM15, EFR3A, PHF21A, COPA, ERCC5, SEC62, SORBS2, NKTR, PWP1, RPL12, CLASP1, OSBP, ABI1, CHD4, TBC1D1, IGF2R, DDX51, SLC35B2, MPP2, DNAJC2, PBX2, HCFC1, HNRNPA3, MAGED2, SUMO1, GATAD2B, RAD23B, HNRNPU, TK1, RPS3A, CDS2, EEF1D, PPIG, GTPBP4, GTF3C2, CCNH, SAMD1, PRPF31, STK11IP, STX6, RFFL, UBA1, NONO, WDHD1, ZNF532, USP7, TERF2IP, MAPK3, MICALL1, THOC2, NMT2, TXLNA, ULK1, MSH6, CSTF2
Column: 41698_2022_296_MOESM3_ESM.xlsx-10-Gene_names
Caption: We were able to quantify 10,47**2**  Supplementary_table_2

Paper: PMC9296622 (part 4 of 6)
